Paper: PMC12662086
Source: Rummagene, which extracts columns of genes from supplementary tables. Genes are given as human symbols even where the study used another organism, and not in the table's order.

Column: main.nxml-Table_2-Gene
Genes (8): SLC2A4, SLC2A3, SLC2A11, SLC2A12, SLC2A5, SLC2A1, SLC2A2, SLC2A6
